Paper: PMC11214295
Source: Rummagene, which extracts columns of genes from supplementary tables. Genes are given as human symbols even where the study used another organism, and not in the table's order.

Column: main.nxml-Table_1-Unnamed_0
Genes (18): YTHDF1 IGF2BP3 LRPPRC IGF2BP1 YTHDF2 CBLL1 METTL16 IGF2BP2 ELAVL1 FMR1 ZC3H13 YTHDC2 VIRMA ALKBH5 WTAP YTHDF3 HNRNPC METTL14
